Paper: PMC9476423
Gene lists read by software from the paper's tables and supplementary files (Rummagene). Names were converted to human gene symbols, whatever the organism studied; row order is not kept.

Column: 18_2022_Article_4548.nxml--Unnamed_0
Caption: ATP-activated P2X7. Intriguingly, both priming (toll-like receptors) and secondary signals (P2RX7) were downregulated upon P2Y**1**  P2Y11-induced and rolipram-enhanced downregulation of ENTPD1 (CD39) and pro-inflammatory genes in human M2 macrophagesATPγSCtrlENTPD1P2RX7NLRP3CASP1PYCARDTLR5TLR7TLR8
Genes (8): CASP1, ENTPD1, NLRP3, P2RX7, PYCARD, TLR5, TLR7, TLR8
